Gene lists read by software from the paper's tables and supplementary files (Rummagene). Names were converted to human gene symbols, whatever the organism studied; row order is not kept.

Genes (1484): ABCA1, ABCA12, ABCA5, ABCA7, ABCA8, ABCC6, ABHD2, ABHD3, ABHD4, ABI3, ABL2, ABLIM1, ABTB2, ABTB3, ACACA, ACAN, ACKR3, ACP3, ACSL5, ACSS1, ACTBL2, ACTN2, ADAM12, ADAMTS4, ADAMTS9, ADAMTSL1, ADAMTSL3, ADAMTSL4, ADAP1, ADCY7, ADGRB2, ADGRB3, ADGRG6, ADGRL3, ADTRP, AEN, AFF2, AGPAT5, AGTR1, AIM2, AJM1, AKAP12, AKR1C1, AKR1C3, ALCAM, ALX4, AMHR2, AMIGO2, AMN1, AMOT, AMT, AMZ1, ANG, ANGPTL4, ANK2, ANKAR, ANKDD1B, ANKHD1-EIF4EBP3, ANKRD1, ANKRD2, ANKRD29, ANKRD31, ANKRD36, ANKRD36B, ANKRD36C, ANO7, ANOS1, ANPEP, ANTXR2, ANXA3, ANXA8, ANXA8L1, APAF1, AQP11, AR, ARC, AREG, ARG2, ARHGAP11A-SCG5, ARHGAP22, ARHGAP28, ARHGAP30, ARHGAP31, ARHGAP4, ARHGDIB, ARHGDIG, ARHGEF28, ARHGEF6, ARID5A, ARL6, ARRB2, ART3, ARVCF, ASDURF, ATF3, ATOSB, ATP13A3, ATP2C2, ATP6V1B1, ATRNL1, AUTS2, AVIL, AVPR1B, AXIN2, B3GNT2, B3GNT5, BAAT, BAHCC1, BAIAP3, BCAT1, BCL11A, BCL2A1, BCL2L10, BCL2L11, BCORL1, BDNF, BEAN1, BHLHE40, BHLHE41, BIRC2, BIRC3, BLID, BMAL1, BMF, BMP4, BMP8B, BRINP3, BST2, BTBD8, BTN3A1, BTN3A2, BTNL8, C10orf105, C11orf96, C14orf39, C15orf62, C16orf86, C19orf18, C1QL1, C1QTNF1, C1QTNF3, C1R, C1RL, C20orf202, C21orf58, C2CD4C, C2orf72, C3, C4BPB, C4orf36, C6orf118, C7orf57, C9orf153, CA11, CA13, CABLES1, CABP1, CACFD1, CACNA1G, CACNB2, CALB2, CALD1, CAPS, CARD16, CARMIL1, CARMIL3, CARNS1, CASP1, CASTOR2, CASZ1, CATSPER3, CATSPERD, CATSPERT, CAVIN2, CAVIN4, CBX2, CCDC158, CCDC169-SOHLH2, CCDC88B, CCL2, CCL27, CCL5, CCN3, CCN5, CCNA1, CCND1, CCND2, CCR10, CCRL2, CCT6B, CD14, CD24, CD4, CD44, CD70, CD74, CD82, CD83, CD93, CDC42EP3, CDC42EP5, CDH10, CDH18, CDH2, CDH4, CDH6, CDH7, CDHR3, CDK15, CEACAM19, CEBPA, CEBPB, CECR2, CELF2, CEMIP, CEND1, CFAP221, CFAP45, CFAP96, CFI, CGB2, CHAC1, CHD3, CHGB, CHI3L2, CHMP4C, CHPF, CHRDL1, CHRDL2, CHRNA9, CHST11, CHST13, CHST15, CHST2, CIITA, CITED2, CKMT1B, CLCN4, CLDN1, CLDN9, CLDND2, CLEC11A, CLU, CLYBL, CMKLR1, CMKLR2, CNFN, CNGA1, CNGA4, CNIH2, CNIH3, CNKSR3, CNN1, CNPY4, CNR1, CNTF, CNTNAP1, COL11A1, COL12A1, COL13A1, COL15A1, COL17A1, COL27A1, COL2A1, COL3A1, COL4A4, COL4A5, COL4A6, COL5A2, COL5A3, COL6A3, COL7A1, COL8A1, COL9A2, COL9A3, COQ10A, COQ10B, CORO6, COTL1, CPNE5, CPQ, CPZ, CRABP2, CRHBP, CRYAB, CRYBG1, CRYGN, CSAG3, CSF1, CSF1R, CSF2, CSF3, CSMD2, CSPG5, CST1, CTC1, CTF1, CTIF, CTSS, CTSW, CTXN1, CTXN2, CUBN, CXADR, CXCL1, CXCL14, CXCL2, CXCL3, CXCL5, CXCL6, CXCL8, CYB5R2, CYP11A1, CYP1B1, CYP21A2, CYP26B1, CYP2C18, CYP2D6, CYP46A1, CYRIA, DAB2, DAPK1, DCAF4L1, DCBLD2, DCDC2, DDI2, DDX19B, DENND2A, DEPP1, DGKB, DGKI, DHRS13, DHRS3, DIO1, DIO2, DKK3, DLL4, DLX2, DLX3, DMGDH, DMRTA1, DNAH1, DNAH12, DNAH17, DNAH3, DNASE1, DNER, DNM1, DNMT3A, DOC2A, DOC2B, DOCK10, DPYSL3, DRC10, DRC2, DRGX, DRP2, DSP, DTNA, DUS4L, DUSP10, DUSP4, DUSP5, DUSP6, DYNLT2, DYNLT5, E2F3, EBF4, EBI3, ECEL1, EDARADD, EEPD1, EFCAB12, EFHB, EFNB2, EGR1, EGR3, EHD1, EHD3, EIF5A2, ELL3, EMB, EML6, EMP1, EMX1, ENC1, ENPP1, ENPP6, ENTPD8, EPCIP, EPHA2, EPHA6, EPHB1, EPHB4, EREG, ERICH5, ERN1, ERRFI1, ERVV-1, ESM1, ETS2, ETV1, ETV4, ETV5, ETV6, EVI2A, EVI2B, EXOC3L2, EXPH5, F10, F11R, F3, FADS2, FAIM2, FAM124A, FAM124B, FAM167A, FAM184A, FAM90A1, FAT3, FAXDC2, FBLN7, FBP1, FBP2, FBXL8, FBXO24, FBXO30, FBXO32, FBXW10, FCMR, FCRLB, FER1L5, FGF1, FGF11, FGF2, FGF5, FIBCD1, FILIP1L, FLRT2, FLT1, FMN1, FMNL1, FNDC10, FNDC11, FOSL1, FOXC2, FOXD1, FOXD2, FOXD4, FOXI3, FOXL1, FOXN1, FOXN2, FOXO1, FOXO3B, FOXO4, FOXO6, FPR3, FRA10AC1, FRAS1, FREM2, FRK, FRMD3, FRMD4A, FRMD5, FST, FTCD, FURIN, FUT7, FXYD6, FZD1, FZD2, FZD8, G0S2, GABRQ, GAL3ST1, GAL3ST3, GALNT15, GALNT16, GARIN1A, GARIN1B, GAS1, GASK1B, GATA6, GBP4, GCHFR, GCKR, GCNA, GCNT3, GDNF, GEMIN2, GFI1, GFOD1, GFPT2, GFRA1, GFRA3, GGT5, GJB2, GKAP1, GLCCI1, GLI1, GLIPR1, GLIPR2, GLIS1, GLP2R, GMFG, GNAL, GNAZ, GNG2, GNG4, GNGT2, GOLGA7B, GOLGA8H, GOLGA8N, GPAT3, GPR143, GPR146, GPR162, GPR19, GPR21, GPR3, GPR34, GPR37, GPR52, GPR63, GPR68, GPR87, GPR88, GPRC5B, GPSM3, GREB1L, GREM1, GRIN2A, GRIN3B, GRK1, GSAP, GSG1, GSTA4, GSTO1, GSTO2, GTF2IRD2, GULP1, GXYLT2, GYG2, GYPC, GZMM, H1-0, H2AC6, H2BC26, H3C12, H3C2, H4C12, H4C4, HAND2, HAS2, HAVCR2, HCN3, HCN4, HDAC9, HECW1, HES1, HES4, HEXD, HHIPL2, HIC1, HID1, HIVEP1, HIVEP2, HMCN1, HMGA1, HMGA2, HMX3, HPCAL1, HPGD, HR, HRH1, HRK, HS3ST3B1, HSD17B1, HSD17B12, HSF4, HSFX4, HSPA1L, HSPB8, HTR7, HTRA4, ICAM1, ICAM2, ICAM4, ICOSLG, ID1, IFI44, IFIT2, IFIT3, IFITM10, IFITM2, IFNGR2, IFRD1, IGF2, IGF2BP1, IGFALS, IGFBP4, IGFBP5, IGFBP6, IGFBP7, IGFN1, IHO1, IKZF2, IL11, IL11RA, IL17B, IL17RE, IL1A, IL1B, IL1R2, IL22RA1, IL23A, IL24, IL2RB, IL32, IL33R, IL4I1, IL4R, IL6, IL6R, IL7, ILDR2, IMPA2, INA, ING4, INHBA, INHBB, INHBC, INHBE, INSYN2A, INSYN2B, IQCJ-SCHIP1, IQCN, IQGAP2, IQSEC3, IRAK2, IRF1, IRF2BPL, IRF4, IRX3, ISL1, ISYNA1, ITGA11, ITGA2, ITGA5, ITGA6, ITGB2, ITGB3, ITGB4, ITGB5, ITIH3, ITPKA, ITPRIP, IVL, JAG1, JAZF1, JMJD7-PLA2G4B, JUN, JUND, JUP, KBTBD7, KCNH2, KCNH3, KCNJ11, KCNK2, KCNMA1, KCNMB1, KCNN4, KCNQ5, KCTD16, KCTD21, KDSR, KIAA1755, KIFC2, KIRREL2, KIT, KLB, KLF15, KLHDC3, KLHL21, KLHL33, KLHL4, KLRK1, KRABD2, KRT13, KRT17, KRT222, KRT3, KRT33B, KRT34, KRT7, KRT79, KRT81, KRT86, KRTAP1-5, KRTAP2-3, KRTAP4-12, KRTAP4-8, L3MBTL1, LACTB, LACTBL1, LAD1, LAMA1, LAMA3, LAMA4, LAMA5, LAMB2, LAMB3, LAMC2, LAMP3, LAPTM5, LCN15, LCP1, LDHAL6A, LDHAL6B, LFNG, LGI2, LHB, LHPP, LHX1, LHX2, LIF, LILRB5, LIMD2, LIPG, LMCD1, LMO7, LMOD1, LOC728743, LOX, LPCAT2, LPXN, LRIG1, LRP12, LRRC26, LRRC32, LRRC4B, LRRC61, LRRC7, LRRN2, LRTM2, LSAMP, LSMEM2, LSS, LTA, LTB, LTC4S, LUM, LURAP1L, LYST, LZTS3, MACIR, MAFA, MAFF, MAFK, MAGEB6, MAGI2, MAL2, MAMSTR, MANSC1, MAOA, MAP1LC3B2, MAP2, MAP3K12, MAP3K15, MAP3K8, MAP6, MAPK11, MAPK13, MARCHF3, MASP2, MAST1, MATN4, MBL2, MBOAT1, MBP, MCEE, MCF2L, MCFD2, MED12L, MEDAG, MEGF10, MEGF11, MEIOC, MEOX1, MET, MEX3A, MFSD2A, MGARP, MGLL, MGST2, MICAL2, MICAL3, MID1, MIDN, MILR1, MIXL1, MMP1, MMP14, MMP3, MMP9, MN1, MNMIP1, MOCOS, MOXD1, MROH8, MSANTD3-TMEFF1, MSLN, MSTN, MSX2, MT1E, MT1M, MT1X, MT2A, MTHFR, MTMR11, MTUS1, MUC20, MUC6, MXD3, MXRA5, MYEOV, MYLIP, MYO1A, MYO1G, MYO7A, MYO7B, MYOD1, MYOM3, MYPN, MYT1, MZF1, MZT1, N4BP3, NAALAD2, NAMPT, NAP1L2, NBEAL2, NCAM1, NCEH1, NCF2, NCKAP1L, NCKAP5, NCR3, NEDD9, NEURL1B, NEUROD2, NFATC2, NFE2, NFE2L3, NFIA, NFKBIA, NGFR, NHS, NHSL2, NID2, NKAIN1, NKPD1, NKX2-3, NKX3-1, NKX3-2, NLRC3, NLRP11, NLRP3, NMNAT1, NMNAT2, NOD1, NOSTRIN, NOTCH3, NOVA2, NPR1, NPR2, NPTXR, NPY4R2, NR2E1, NR3C2, NR4A3, NRBP2, NREP, NRIP1, NRN1L, NRP1, NRP2, NRTN, NRXN2, NRXN3, NSG2, NT5E, NTM, NTSR1, NUDT4, NUDT7, NUP210, NUPR1, NXPH3, NYAP1, NYNRIN, OASL, OBSL1, OCA2, OCLN, ODAD2, ODAD3, OGDHL, OLFML2A, OLFML3, OLR1, OMA1, OPRK1, OR2L3, OR2M2, OR4F15, OR4N2, OSBP2, OSCAR, OSGIN1, OSM, OSR2, OTOF, OTUD7A, OVOL1, P2RX6, P2RX7, PACRG, PAG1, PALM, PALM3, PAMR1, PAN2, PAPPA, PARD3B, PARD6A, PARP8, PBLD, PBX1, PCDH10, PCDH15, PCDH18, PCDHA2, PCDHB5, PCDHGA3, PCDHGB1, PCDHGB7, PCED1B, PDCD1LG2, PDE1A, PDE4D, PDE4DIP, PDE6C, PDE7B, PDIA5, PDIK1L, PDZD7, PEAK3, PECAM1, PEG10, PER2, PEX6, PFDN4, PFKFB4, PGF, PGGHG, PHACTR1, PHF10, PHF21A, PHLDA1, PI16, PID1, PIDD1, PIGZ, PIK3C2B, PIR, PITPNM3, PITX2, PKD1L2, PKDCC, PKIA, PKNOX2, PKP2, PLAC1, PLAC8, PLAU, PLAUR, PLBD1, PLCB1, PLCD4, PLCE1, PLD1, PLD2, PLEKHA4, PLEKHA6, PLEKHG4, PLEKHG4B, PLGRKT, PLK3, PLPP3, PLPP4, PLXDC1, PLXNA3, PLXND1, PMAIP1, PMCH, PMEPA1, PNPLA3, PNPLA4, PNPLA7, PODNL1, PODXL, POLR1C, POLR1G, POMP, PORCN, POSTN, POU2AF1, POU2F2, POU4F1, PPAN, PPFIA4, PPFIBP1, PPIF, PPL, PPM1L, PPP2R2B, PPP4R3C, PPP4R4, PRDM16, PRDM8, PRICKLE4, PRKCQ, PRKCZ, PRKG1, PRLR, PRMT2IP, PRNP, PROCA1, PROM2, PROS1, PRR22, PRR36, PRR5L, PRR9, PRRT2, PRSS16, PRSS27, PRUNE2, PSAT1, PSG1, PSG11, PSG3, PSG4, PSG5, PSTPIP2, PTGDR, PTGER4, PTGES, PTGIS, PTHLH, PTPRQ, PTPRR, PTS, PTX3, PYGL, PYROXD1, QPRT, QRFP, RAB3D, RAC2, RAI2, RALGDS, RALGPS1, RASA2, RASA3, RASA4, RASGRP3, RASSF8, RBFOX3, RBMY1D, RBSN, RDH16, REELD1, RELB, RELN, REM2, RERGL, RFLNA, RFTN2, RFX8, RGL3, RGN, RGPD6, RGS16, RGS3, RGS4, RGS5, RGS9, RGS9BP, RHBDL1, RHBDL3, RHCE, RHEBL1, RHOU, RHOV, RIGI, RIMBP2, RIMBP3, RIMS3, RIPK4, RIPOR2, RIPPLY3, RMI2, RMND5B, RNASE4, RND3, RNF112, RNF152, RNF213, ROBO4, RSAD2, RSPH10B2, RUNDC3A, RUNX1, RUNX1T1, RUNX3, RXRG, S100A2, S100A4, S100A6, SAA1, SACK1E, SALL2, SAMD12, SAMD3, SAMHD1, SAP25, SATB1, SBK2, SBSN, SCARF1, SCD, SCG2, SCIN, SCN3B, SCN9A, SCNN1A, SCX, SDC3, SDC4, SDK1, SEC11C, SEC31B, SECTM1, SELENOW, SELPLG, SEMA3B, SEMA3E, SEMA5A, SEMA6B, SEMA6D, SEMA7A, SEPTIN4, SERINC4, SERPINA1, SERPINA9, SERPINB2, SERPINB7, SERPINB8, SERPINC1, SERPINE1, SERPINE2, SETBP1, SFXN5, SGK3, SH2B3, SH2D3C, SH2D6, SH3GL2, SH3TC1, SHANK3, SHC2, SHC4, SHISA2, SHROOM2, SIGLEC15, SIM1, SIRPG, SIRT4, SKIL, SLAMF8, SLAMF9, SLC10A6, SLC12A7, SLC13A4, SLC15A1, SLC16A6, SLC18A3, SLC19A3, SLC1A2, SLC20A1, SLC22A14, SLC22A15, SLC22A23, SLC22A5, SLC24A3, SLC25A27, SLC25A32, SLC26A4, SLC27A2, SLC29A2, SLC2A12, SLC2A4, SLC31A2, SLC35F4, SLC38A1, SLC38A3, SLC38A4, SLC38A5, SLC39A14, SLC39A2, SLC39A5, SLC40A1, SLC43A3, SLC44A3, SLC47A1, SLC48A1, SLC66A3, SLC68A1, SLC6A12, SLC6A4, SLC7A11, SLC7A5, SLCO2B1, SLCO4A1, SLFN12L, SLFN13, SLIT2, SLITRK2, SLITRK4, SLITRK5, SMAD6, SMAD7, SMAGP, SMCO2, SMIM10, SMOX, SMTN, SMURF2, SNAI2, SNCA, SNCAIP, SOCS3, SORCS2, SORL1, SOX4, SOX7, SOX9, SPATA12, SPDYE1, SPDYE2, SPEG, SPHK1, SPIB, SPIRE2, SPMIP6, SPN, SPOCD1, SPOCK1, SPP1, SPRED1, SPRED2, SPRED3, SPRN, SPRY4, SPTB, SPX, SREBF1, SRGN, SRRM5, SSBP2, ST6GALNAC2, ST6GALNAC3, STAC2, STARD8, STAT2, STC1, STC2, STK17A, STK17B, STK32A, STK32B, STON1, STON2, STOX2, STPG1, STRA6, STX1A, STYK1, STYXL1, SULF2, SULT1A1, SUPT20HL1, SUSD4, SVIL, SYCP2L, SYN1, SYNE2, SYNGAP1, SYNPO, SYNPO2L, SYT3, TAC3, TAFA3, TANC2, TAS2R4, TAS2R46, TBC1D3D, TBX3, TBXAS1, TCEANC, TCHH, TCN2, TENM1, TENM4, TENT5A, TEX19, TFCP2L1, TFPI2, TGFA, TGFBI, TGIF2-RAB5IF, TGM2, THAP6, THAP8, THBD, THBS1, THRSP, THSD7A, TIFA, TIMP3, TINAGL1, TLE2, TLE3, TLL1, TLR2, TLR3, TLR4, TLR7, TM7SF2, TMCC2, TMEM117, TMEM130, TMEM132D, TMEM139, TMEM169, TMEM171, TMEM187, TMEM200A, TMEM204, TMEM221, TMEM255B, TMEM40, TMEM59L, TMEM74, TMOD1, TMPRSS11D, TMT1A, TMTC2, TNC, TNF, TNFAIP2, TNFAIP3, TNFAIP6, TNFRSF10C, TNFRSF12A, TNFRSF8, TNFSF10, TNFSF13, TNFSF4, TNIP1, TNS3, TNXB, TOX, TOX2, TPM1, TPPP, TRAF1, TRANK1, TREML2, TRHDE, TRIB1, TRIB2, TRIM39-RPP21, TRPC4, TRPM2, TSLP, TSPAN10, TTBK1, TUBA1A, TUBB1, TUBB2B, TXNIP, TYMP, UBASH3B, UBD, UCN2, UNC13A, UNC5A, UNC5B, UNC5C, UPK1A, USP2, USP44, VASP, VCAM1, VCAN, VDR, VGF, VIM, VNN1, VSIR, VSTM1, VTN, VWA2, VWA5B2, VXN, WDFY4, WDR27, WFIKKN2, WNK2, WNT2B, WNT5B, WT1, WWOX, XDH, YPEL1, ZBED2, ZBTB6, ZBTB7C, ZC3H12A, ZC3H12C, ZDHHC11B, ZDHHC22, ZFAT, ZFP36, ZFP36L1, ZFY, ZG16, ZNF14, ZNF195, ZNF219, ZNF267, ZNF341, ZNF35, ZNF382, ZNF395, ZNF440, ZNF449, ZNF467, ZNF469, ZNF488, ZNF490, ZNF497, ZNF597, ZNF608, ZNF618, ZNF620, ZNF625, ZNF679, ZNF692, ZNF697, ZNF699, ZNF713, ZNF730, ZNF750, ZNF775, ZNF853, ZNG1F, ZP1, ZSCAN21, ZSWIM4
Column: 41421_2024_747_MOESM6_ESM.xlsx-8_DEGs_RUNX1-OE_vs_control-Gene_Symbol

Genes (96): A2M, ACTA2, ACTB, ACTG2, AEBP1, ARHGDIB, BCAS4, BGN, C11orf96, C1QA, C1QB, CAVIN1, CCDC80, CCL21, CCN2, CCSER1, CD74, CD81, CD93, CLDN5, COL1A1, COL1A2, COL3A1, COL4A1, COL4A2, COL5A1, COL6A1, COL6A2, COLEC11, COTL1, COX7A1, CRIP1, CRIP2, CXCL9, CYBA, DCN, ELN, EMILIN1, ENG, F2R, FBLN2, FBN1, FLNA, FLT1, FSTL1, GNG11, GSN, GSTP1, IFITM2, IGFBP5, IGFBP7, IGLL5, ISG15, ISLR, ITGB2, JCHAIN, LAPTM5, LDLRAD2, LGALS1, LHFPL6, LRRC32, LUM, MFGE8, MGP, MMP9, MYL6, MYL9, NNMT, NOTCH3, PCSK7, PECAM1, PLVAP, POSTN, PPP1R14A, PRKG1, PSAP, PXDN, RGS5, RNASE1, S100A11, S100A6, SH3BGRL3, SPARC, SPARCL1, SRGN, TAGLN, THY1, TIMP1, TMSB10, TMSB4X, TPM2, TUBA1A, TYROBP, VCAN, VIM, VWF
Column: 41421_2024_747_MOESM7_ESM.xlsx-1_MP_feature_genes-t_MP1

Genes (91): ABI3, ADARB1, AGAP4, AKAP13, ANKRD18A, ANKRD33B, APOBEC3C, ATM, BCL11B, BTAF1, C11orf96, CALHM6, CCL26, CDRT4, CHKB, COTL1, CRACR2B, DNAH12, DOCK10, DRAM1, EGR1, EXOC4, FBXL14, FER1L5, FOXS1, FPR1, FUT8, GALNT17, GEMIN8, GLIS3, GPR65, HDAC7, IMPDH1, JHY, KCNMB1, LAMP5, LRRC9, MAPK12, MARK1, MCTP2, MICAL2, MOB4, MUSK, NALCN, NR2F2, OLFML1, OXT, PDZRN3, PEAK1, PELI2, PFN4, PIP4K2A, PLCB4, PLD5, PLEKHA4, PLK3, PODN, PRELP, PRKD1, PSD3, PTPRB, RAP1GAP, RASAL2, RECK, RHEX, RHOH, RNF212, SDC3, SERHL2, SERPINE2, SLC15A5, SLC75A1, SLC8A1, SOBP, SPECC1L, SYK, SYPL2, SYT13, SYTL4, TAF5, TCF21, TDRD10, TGFA, TNFAIP2, TRIM60, WARS2, ZNF155, ZNF354B, ZNF366, ZNF568, ZNF594
Column: 41421_2024_747_MOESM7_ESM.xlsx-1_MP_feature_genes-t_MP2

Genes (96): A1BG, ADH1A, ADH1B, ADH4, AFP, AGT, AGXT, AHSG, ALB, ALDOB, AMBP, ANG, ANGPTL3, APCS, APOA1, APOA2, APOB, APOC1, APOC2, APOC3, APOC4, APOE, APOH, ARG1, AZGP1, BHMT, C3, CCDC152, CFH, CFHR1, CFHR2, CLU, COX6C, CPS1, CRP, CYB5A, CYP2C9, CYP3A7, DBI, DCXR, F2, FABP1, FGA, FGB, FGG, FGL1, FMO3, FTL, GATM, GC, GPC3, GSTA1, HMGCS2, HP, HPX, HRG, HSD17B6, IFITM3, IGF2R, ITIH2, ITIH3, ITIH4, KNG1, MPC2, NUPR1, ORM1, ORM2, PAH, PEBP1, PRAP1, RARRES2, RBP4, RIDA, S100A9, SAA4, SCD, SELENOP, SERPINC1, SERPINF1, SERPING1, SLC2A2, SLC38A3, SLPI, SOD1, SPINK1, SULT2A1, TF, TMBIM6, TMEM176B, TTR, UBB, UGT2B15, UGT2B4, UQCR11, UQCRQ, VTN
Column: 41421_2024_747_MOESM7_ESM.xlsx-1_MP_feature_genes-t_MP3

Genes (96): ADAMTS4, ADRA2B, ANO9, B9D2, BCAT1, BEST3, CALHM2, CCDC106, CCDC174, CCDC85B, CDK16, CLDN5, COL4A1, CPNE5, DCAF8, DCTN4, DEPDC1B, DLL4, DNAJC6, DTD1, ESAM, EXOSC3, FAIM, FAM186B, FAM222A, FOXP2, GJC2, GNA14, GPR173, GPR176, GREM1, GYPC, GZMM, HBA1, HBA2, HBB, HDAC9, HHLA2, HOMER3, HOXB7, IGFBP7, IKZF2, JAG1, KAZALD1, KDM4B, KLF5, LMLN, LMO2, LRRC8E, LTBP1, MLX, MSC, MTREX, MUC1, NDUFA11, NR2C2, NTRK2, ODF2, PCDHB4, PI16, PLCB4, PLPPR3, POU2F1, PSMC1, PTH2R, RAB36, RAMP2, RAPGEF5, RASSF9, RERGL, RFX3, RNASE1, RUNX3, SH3GL3, SLC22A10, SLC25A48, SLC37A2, SLC4A1, SLC9C2, SOD3, SPARC, SPDYE6, SPRED1, TEX15, TGFB1I1, TMSB10, TMSB4X, USP27X, VIM, XRN2, YBX3, ZNF2, ZNF385A, ZNF497, ZNF683, ZNF703
Column: 41421_2024_747_MOESM7_ESM.xlsx-1_MP_feature_genes-t_MP4

Genes (93): A2M, ACTB, APLP2, ASS1, BCAS4, BOLA3, BRD7, C1QA, C1QB, C1R, C1S, C9, CACNA1D, CCL20, CCN2, CCSER1, CD163, CD36, CD74, CD81, CEP89, CNIH4, COLEC11, CPM, CRP, CYBA, DTNBP1, E2F5, FURIN, FZD5, GIPC1, GNAI2, GPX2, HNRNPLL, HP, HPS3, HSH2D, IFITM2, IFITM3, IGFBP3, IGLL5, LAMP1, LAPTM5, LCN2, LRRC69, LYZ, MBL2, MERTK, MLXIP, MMP7, MZT2A, NDUFS2, NNMT, NQO1, NTS, OAS3, PABIR1, PAPSS1, PET117, PIKFYVE, PJA2, PLA2G2A, POLR2H, PPP1R16A, PREX1, PSAP, PSME4, RAB10, RACK1, RGS6, RIDA, RNF139, S100A6, SAA1, SAA2, SAMSN1, SFMBT2, SPARC, SPINK1, SPON2, SPRYD7, SRRM2, SYNGR2, TCF3, TESC, TM4SF1, TMEM191C, TMSB10, TMSB4X, TTC7B, UBC, ZEB2, ZUP1
Column: 41421_2024_747_MOESM7_ESM.xlsx-1_MP_feature_genes-t_MP5

Genes (95): AFP, AKR1B10, AKR1C1, AKR1C2, AKR1C3, ANAPC11, ANK2, APOA2, ATG10, ATP5F1E, ATP5MC1, ATP5MC3, ATP5ME, ATP5MF, ATP5MG, ATP5MK, ATP5PD, ATP5PF, BEST1, BTF3, CALM2, CENPX, CHCHD2, COX4I1, COX6B1, COX6C, COX7A2, COX7B, COX7C, COX8A, CYC1, DBI, EEF1A1, ELOC, ENO1, ENY2, FABP1, FTL, GAPDH, H2AZ1, HINT1, HMGB2, HSP90AB1, HSPA8, HSPD1, HSPE1, IGF2R, JPT1, MMACHC, MPC2, MXD3, MZT2B, NDUFA1, NDUFB2, NDUFB9, NME1, NPM1, NQO1, OOEP, OST4, PABPC1, PCNP, PCNX2, PFN1, PPIA, PRDX1, PTMA, PTTG1, RACK1, ROMO1, SERF2, SLC25A5, SLC35F2, SLIRP, SNRPB, SNRPC, SNRPE, SNRPG, SPINK1, SRP14, STMN1, TMA7, TOP2A, TRMT112, TSPAN9, TTC7B, TUBA1B, TXN, UBB, UQCR10, UQCRB, UQCRH, UQCRQ, WHRN, ZNF141
Column: 41421_2024_747_MOESM7_ESM.xlsx-1_MP_feature_genes-t_MP6

Genes (99): AGMO, ALDH1A2, ANKS1B, AOPEP, APBA1, ATAD2, ATRN, AUTS2, BCAS3, BTBD9, CAMKMT, CDK14, CDKAL1, CYP3A5, DLG1, DMGDH, DPYD, DST, DTNA, EHBP1, EIF4G3, ELMO1, ESR1, EXOC4, EXT1, FHIT, FKBP5, FNDC3B, FOXO3, GANC, GAS2, GLIS3, GNGT1, GPC6, HERC1, IL1RAP, IL1RAPL2, IMMP2L, ITPR2, KCNT2, KMT2C, LARGE1, LPP, LRMDA, MACROD2, MAGI1, MAST4, MED13L, NAV2, NBPF12, NCOA2, NFIA, NOS1AP, NR6A1, PARD3, PARD3B, PCCA, PCSK6, PDE3B, PDE4D, PID1, PLCB1, PRKCA, PSD3, RABGAP1L, RALGAPA2, RBM6, RERE, RORA, RREB1, RUNX1, SCMH1, SETBP1, SHROOM3, SIK3, SLCO1A2, SMYD3, SNTB1, SORBS2, SOX5, SRPK2, SSBP2, STAG1, STK3, TBC1D5, TCF12, TCF7L2, THRB, TPRG1, TRMT11, TSHZ2, TTC28, USP9Y, VPS13B, WWOX, ZBTB16, ZBTB20, ZCCHC7, ZFAND3
Column: 41421_2024_747_MOESM7_ESM.xlsx-1_MP_feature_genes-t_MP7

Genes (99): ACTG1, ADM, AGTR1, AHSG, AKR1C1, ANGPTL8, APOA4, APOC3, APOL1, ASAP2, ATF3, ATF5, AZGP1, BEST1, BNIP3, BNIP3L, CA9, CCL20, CD74, CEBPD, COXFA4L2, COXFA4L3, CP, CSTB, CTSB, CTSD, CYP17A1, DDIT4, EEF1A1, EFNA1, EFNA3, EIF1, EIF4A2, ELF3, ENO1, ENO2, EPO, ERO1A, ERRFI1, FUNDC2, GAPDH, GDF15, GPX3, HPS3, IGFBP1, IGFBP3, ITIH3, LDHA, LRRC69, MDN1, MT1A, MT1E, MT1F, MT1G, MT1H, MT1M, MT1X, MT2A, MXI1, MYO15B, NDRG1, NEDD9, NUPR1, PAG1, PCK1, PFKFB4, PGK1, PLCB1, PLIN2, PLOD2, PNCK, PTTG1IP, RNASE1, S100A10, S100A14, S100A6, SCARB1, SCD, SERINC2, SERPINE1, SLC38A2, SLC51A, SLC6A8, SPAG4, SPP1, TFF1, TFF2, TFRC, TM4SF1, TMEM123, TMEM141, TMEM45A, TPT1, TRIB3, TSPAN9, UBC, VEGFA, VNN1, ZNF395
Column: 41421_2024_747_MOESM7_ESM.xlsx-1_MP_feature_genes-t_MP8

Genes (100): ACTG1, AGR2, AKNA, ANTXR1, APCDD1, APOH, ASCL2, BEX2, BGN, CA9, CABP5, CCN2, CD40LG, CD48, CD74, CLDN2, COL18A1, COLEC11, CXCL5, CYP1A2, CYP26B1, CYP2E1, DCDC2, F2, FGA, FHL2, FNDC3B, FZD1, GC, GGT6, GOLGA7B, GPR171, GPRIN2, GRIP2, GRK5, GZMM, HSPB7, HTRA4, IFITM2, IGFBP7, INTS6, ITIH1, ITM2A, KIAA1328, KIF19, KLK10, LAD1, LIN28A, LRP1, LTK, MARCO, MT1E, MT1X, MUC6, NECTIN4, NEFH, NEFL, NPTX1, NRG3, NRGN, PAQR8, PCK1, PCSK7, PKIA, PLA2G2A, PLB1, PMAIP1, PRDM1, PSG4, RBP1, RGL4, RHOBTB1, S1PR4, S1PR5, SCART1, SCUBE3, SERPING1, SFTA2, SLC18A1, SLC30A2, SLC34A2, SLC38A5, SORBS2, SYK, TAT, TCF21, TEKT3, THBS1, TIPE3, TMEM158, TMSB4X, TSSK6, USH1C, WNT10A, XKR7, ZBTB20, ZNF148, ZNF300, ZNF8, ZNF846
Column: 41421_2024_747_MOESM7_ESM.xlsx-1_MP_feature_genes-t_MP9

Genes (134): ADGRG3, AHNAK, ALOX5AP, AQP9, ARHGAP18, ATAD2, ATF3, BATF3, BCL2A1, BIRC3, C11orf96, C1orf54, CADM1, CAPG, CCL17, CCL19, CCL22, CCND1, CD1C, CD1E, CD300A, CD40, CD5L, CD9, CDK1, CENPF, CENPM, CETP, CFP, CKB, CKS1B, CLEC10A, CLEC9A, CLNK, CMTM2, COXFA4L3, CPNE3, CRIP1, CSF3R, CXCL10, CXCL11, CXCL12, CXCL2, CXCL3, CXCL9, CXCR2, DNASE1L3, EBI3, EGLN3, FCER1A, FCGR2A, FCGR2B, FCGR3B, FCN1, FILIP1L, FLT3, FSCN1, G0S2, GBP1, GBP5, GPNMB, GYPC, H1-3, HAPLN3, HES4, HLA-DQA1, IDO1, IFITM2, IGSF6, IL18, IL1R2, IL32, IL4I1, IL7R, ITLN1, IVNS1ABP, JAML, LAD1, LAMP3, LILRA5, LILRB2, LMNA, LYVE1, MARCKSL1, MARCO, MCM7, MGLL, MKI67, MT1G, MTSS1, NAMPT, NRARP, NUSAP1, OTOA, PCLAF, PCNA, PDK4, PHF19, PLAC8, PRKDC, PSTPIP2, PTGS2, PTTG1, RAB7B, RAB9A, RBP7, RGCC, RIPOR2, RNASE1, RND3, RNF130, S100A10, S100A4, S100A8, S100B, SLAMF7, SLC25A37, SMCHD1, SPP1, STAB1, TACSTD2, TAP1, TCF7L2, THBS1, TIMD4, TK1, TMIGD3, TOP2A, TREM2, TYMS, VCAN, WARS1, WDFY4, XCR1
Column: 41421_2024_747_MOESM7_ESM.xlsx-3_Myeloid_markers_Stereo-seq-Gene_Symbol

Genes (149): ADGRG1, APOBEC3G, AREG, ARL4C, ARPP21, BATF, BEX3, BTG2, C1orf162, CARD16, CCL20, CCL3, CCL5, CCR7, CD160, CD1A, CD1B, CD27, CD40LG, CD63, CD8B, CEBPD, CHI3L2, CLDND1, CLEC2B, CLIC3, CORO1B, CST7, CTLA4, CTSC, CXCL13, DDIT3, DNPH1, DUSP2, DUSP4, EFHD2, EGR1, ELOVL4, EMP3, EPHB6, ERN1, FABP5, FAM3C, FCER1G, FCGR3A, FGFBP2, FKBP4, FOXP3, FXYD5, GADD45A, GNLY, GPR65, GSTP1, GZMA, GZMB, GZMH, GZMK, GZMM, HLA-DRA, HLA-DRB1, HOPX, HPGD, ICOS, IER2, IFNGR1, IGFBP2, IGFBP7, IL1R1, IL2RA, IL2RB, IRF8, ITM2A, JUNB, KLF2, KLRB1, KLRC1, KLRC2, KLRD1, KLRG1, KRT81, LAIR2, LAYN, LDHB, LEF1, LST1, LTB, LTK, LYAR, LYST, MAL, MATK, MDM4, MXD1, MYBL1, MYOM2, MZB1, NCR3, NKG7, NUCB2, PDCD1, PDCD4, PDE4D, PIK3R1, PLEK, PRF1, PRR5, PTGDS, RAG1, REL, RTKN2, S100A11, SATB1, SLC4A10, SOX4, SPON2, SPRY1, SPRY2, SRSF7, STAM, STMN1, SYNE1, SYNE2, TAMALIN, TBC1D4, TCF7, TFDP2, THEM4, TIGIT, TLE1, TMIGD2, TNFRSF18, TNFRSF1B, TNFRSF4, TNFSF10, TNFSF9, TPT1, TRABD2A, TRADD, TRAT1, TSC22D1, TXK, TXNIP, TYROBP, UBE2S, VIM, XCL1, XCL2, ZEB2, ZNF683
Column: 41421_2024_747_MOESM7_ESM.xlsx-5_T_NK_markers_Stereo-seq-Gene_Symbol

Genes (8): CD68, CD8A, FAP, NECTIN2, PDCD1, PDGFRA, SPP1, TIGIT
Column: 41421_2024_747_MOESM7_ESM.xlsx-6_IHC_staining_protocols-Panel-1

Genes (45): ABCA9, ADAMTS3, ADAMTSL2, ADGRB3, ANKRD6, ARHGEF26, BICC1, BOC, C7, CARMIL1, CDH19, CFH, CLMP, CNTNAP2, COL4A3, COL4A4, CTIF, DEPP1, DEPTOR, FBLN5, FOS, GALNT17, GPM6A, HECW1, ITGBL1, KALRN, LAMA2, LAMC3, LRRC7, MAMDC2, MGAT4C, NALCN, NAV2, NAV3, PCDH9, PDGFRA, PDZRN4, PID1, PLCXD3, PTGDS, SAMHD1, SCN7A, SPON1, SVEP1, XYLT1
Column: 41421_2024_747_MOESM8_ESM.xlsx-2_Genelists-CAF-C7

Paper: PMC11772884 (part 4 of 4)
